Paper: PMC7985041
Gene lists read by software from the paper's tables and supplementary files (Rummagene). Names were converted to human gene symbols, whatever the organism studied; row order is not kept.

Column: nihms-1629372.nxml--Gene
Caption: were annotated to CpGs associated with cry acoustics at genome-wide significance (Tables 5 and **6**)  Genes annotated to cry acoustics (factor 2)-associated CpGs that have been linked to traits from GWASRXRARPS6KB2PPP1CACARHSP1PUF60CDC14APALMERCC2UCK2CPLX2
Genes (10): RPS6KB2, PPP1CA, ERCC2, CARHSP1, PALM, CPLX2, UCK2, RXRA, PUF60, CDC14A

Column: NIHMS1629372-supplement-1629372_Supp_Tab2.xlsx-NOVI_Cry_Factor2_01_FDR10_07222-Unnamed_8
Caption: results of these models can be found in Supplementary Material (Supplementary Tables S1 and **S2**)
Genes (92): INPP5A, DIP2C, CYS1, ZBTB12, DOT1L, PCCB, TENT5A, GRID2, TET3, CARD11, HADHB, TIMM50, ASIC2, ADGRD1, RLBP1, PTK6, HTRA3, ARHGAP45, CACNG8, MATK, CCKBR, GRTP1, GAPDH, RPS6KB2, PGAM1, JOSD2, NADSYN1, CPNE5, ATP6V0D1, DDX23, UVRAG, UCK2, AFF1, C3, SIGLEC16, IFNA2, PLCB3, PFKFB3, ZNF844, KRT222, LTBP1, NPB, ZNF148, BAIAP3, TRAPPC12, MIB1, ZMYND10, ARPC1B, STBD1, CYCS, CDK19, SPTBN5, HID1, ELF5, MTMR4, KIF26B, ACBD6, KCNIP1, PTX4, SH3RF3, SCUBE1, COL23A1, ZNF770, MUC21, FHDC1, ZNF106, SULT2B1, STAMBPL1, TRIM72, PITPNM2, MPPED1, CCDC88B, P2RX3, GOLGA5, RXRA, DOCK4, ZFPM1, SDK2, OTUD7A, PCDHB2, LGI3, CDC42BPB, EXT1, TRPM1, CCDC33, BMP7, SNAP47, HDAC4, MARS2, TFAP2B, PDLIM1, ARAP3
